Paper: PMC11795805
Source: Rummagene, which extracts columns of genes from supplementary tables. Genes are given as human symbols even where the study used another organism, and not in the table's order.

Column: main.nxml-Table_1-Name
Genes (6): GAPDH, ILF3, MMP2, MMP3, MMP9, PROM1
